Paper: PMC6103745 (part 4 of 5)
Source: Rummagene, which extracts columns of genes from supplementary tables. Genes are given as human symbols even where the study used another organism, and not in the table's order.

Column: elife-37184-fig3-data1.xlsx-QKI_A5SS-Unnamed_1
Caption: spliced events compared to control cells that expressed hcRED (Figure 3—figure supplement 1A and **Figure 3—source datas 1**)  QKI rMATS splicing output
Genes (1717): MZF1, ADAR, CNOT1, PHKG2, NAA60, RPS19, NCKAP1, TRMT11, HNRNPC, CLIP1, FTSJ1, FTSJ3, COMMD4, DHRS7, NIT2, LLGL1, NRM, XPO7, PNP, TRMT6, GATD3, ZNF518A, NUDT16L1, PRPF39, RNF126, MED12, POT1, ALKBH6, CPNE1, ENY2, PHB1, DMAC2L, MYCBP2, IQCJ-SCHIP1, NOL3, TAX1BP1, NSD2, RLIG1, CSTF1, TECR, PDCD2L, PPME1, CALCOCO2, TAF1D, NEDD1, DPAGT1, AREL1, C12orf57, SMG9, METTL4, ENTR1, ANAPC11, MITF, MOK, CASP7, RRP8, ARMH3, ITGB6, UBE4B, EMC4, CNOT12, MT1X, RABGGTA, NOC2L, IFI6, BACE2, RSRP1, ALG13, BRF1, RABGAP1, CCNDBP1, BBX, C3, ADAM15, CIBAR1, CHUK, TMF1, PSMA7, ABCB8, MAGOHB, LPIN3, RSL24D1, PSMD13, TTC19, USP34, HMGN2, MRPS23, COX7A2, COQ6, CHD8, DDR1, CKB, ANKZF1, MVD, ECHDC1, PEX19, POLR2E, ITGA3, FBXO7, CORO6, RPS6KA4, JMJD8, POLR2G, UBE2H, BRCA1, CDC42SE2, CDC25C, SLC52A2, CDKN2AIP, SNRPA, DUS1L, DBNL, TRIM24, SUMF2, PVR, UBR1, TVP23C-CDRT4, WIPI2, CCHCR1, HERC1, FZR1, TRMT2B, RPP21, PARP2, GGA1, HOOK2, EEF1G, CFL2, SPINT2, RPS3, PSME2, SLC8B1, NLE1, CD109, PPIL2, XPOT, OGFOD3, CFAP410, CIAO3, SLC37A4, PKMYT1, ARRB2, PCCB, MYO19, EWSR1, PPP6R3, ITPRID2, NRP1, CARD19, AIRIM, MOV10, PRP4K, NT5C3B, PIGA, COQ7, KDM5C, KNSTRN, GET1, MDH2, ADCY6, NLN, UTP4, LSM1, MYO18A, AUP1, RAB10, MLX, SUN1, MYD88, SKP1, NR1H2, WDR83, EFTUD2, PQBP1, CES2, PRMT5, LTBP1, ISYNA1, STX10, POR, SIRPA, NME3, GMFB, ZWINT, ASB9, PBK, N4BP2L2, TMEM150A, NCOA4, NLRP1, CXXC1, ATP5F1A, RBMS1, HSCB, RELL2, ANAPC15, CRELD1, THOP1, RPL35A, PCBP4, TMEM126A, RPS25, RPS3A, MGAT4B, ATAD2, FNTA, PAK4, CCNC, STARD3NL, COQ8B, PPARD, SNRNP70, PPIH, HP1BP3, ZGPAT, SNRPA1, PSMC3, CLN3, ALDH16A1, AFTPH, JPT1, DPM1, PSME1, ALDOA, STT3A, PABPC1, BBS2, NF2, NUB1, PCGF2, GLOD4, IRAK4, TOX4, TUBGCP4, PNPO, ZNF7, CORO7, SSNA1, RPS2, STX16, ZC3H11A, RBM8A, CHD9, ZMYND8, HERPUD1, SMG1, ATG16L1, PEA15, PRKRA, TIMELESS, KLHDC2, WIPF2, PON2, SPSB3, XPO5, SLTM, UFD1, YBX3, CEP170, CLK3, LARP7, MAPK3, GNPAT, CYREN, EMC1, SMPD1, UBE2I, NDUFAF7, DMPK, SSR3, ZCRB1, TACC2, IFI16, HMGN1, ASNSD1, FIGNL1, CAMKK2, YIPF3, NUCB1, ATOSA, SCARB1, GPD2, PFKFB4, ARMC10, ZHX3, ABCC3, PHPT1, TRAPPC4, INTS11, PPM1A, SSR2, FAM193A, ATP13A2, ESRP1, TBL2, POLR3H, ARHGAP11A, SNX14, OSBPL5, AP1G2, KRT17, HEXD, AMPD2, SKIL, S100A14, RALY, OSBPL3, WDR41, TRMT1, LIME1, NADSYN1, ANXA5, NEURL4, TM2D3, SLC36A4, DCXR, RNF31, SRSF5, MYL6, IMPDH1, KIF22, RUSC1, NFS1, TBC1D8, MAN1B1, TMUB2, ABHD17A, DUS3L, IRF2, MAP3K9, ZNF185, PSMD9, HECTD3, ESRP2, GATD1, OGFOD1, SCRN2, TBL3, PTPA, GRINA, PIMREG, NR3C1, GSTA4, PCNX4, ZSCAN25, BCS1L, NUSAP1, PKM, SH3D19, SP100, GIT1, RNASET2, ST7, SUN2, EOGT, IFT22, TMEM230, BECN1, KRTCAP2, DCAF11, TTPAL, EME1, CYB561A3, INPP4A, GPX4, MRPL9, ILKAP, CAND1, EXOSC10, TSPAN4, GSTK1, SREBF1, B4GALT4, UROD, RSRC2, SHMT2, COPG1, MATR3, COPS6, JKAMP, UBE2J2, ELOVL1, ACAD9, JMJD7-PLA2G4B, RPS8, DYNC2H1, AKR1B1, SMPD4, FANCL, TPRKB, DDX39B, ANKRD12, TSR1, ZNF3, CUTA, SUMO3, PPFIBP1, CENPW, TOP3A, INTS7, HTRA2, PLCD1, PCYT2, UBTF, PTPRK, NAA40, NFKBIL1, RPL13A, MBD1, NPEPPS, HSPA9, ECI2, PCM1, ATP2C1, FNDC3A, QTRT2, STAT6, PABPC4, MIGA2, MRRF, DMKN, PPP2R3C, MAN2C1, IVD, DNA2, NOSIP, PUDP, DLGAP4, RAP1B, RNF220, ATG4D, CAPRIN2, PLPBP, TMED1, ANAPC4, UBE2V1, STK25, PPIA, CCDC14, CNBP, PRRG2, AGBL5, PTBP3, TRAPPC11, TACC1, NTMT1, LAS1L, BRD1, CENATAC, MAD2L2, CPSF3, APLP2, ZCCHC17, HYI, DDX51, CCDC24, SNX15, TMEM128, PTPN13, RPL10, CLMN, EOLA2, WDR73, PLIN3, MFSD11, PLEKHA5, PELP1, RPS15A, NELFE, PSD3, TRPM7, MAN2A2, DGKA, CD44, PLCD3, RETSAT, MPI, AMZ2, FXYD5, PTMA, INSIG2, DPP3, MTRF1L, COX7C, YAP1, ACTR1B, HUS1, RHOC, PPP2R2A, RAP1GDS1, KMT2C, EPS15L1, PLEC, ATP11B, HEMK1, ELMO3, NFAT5, RNF214, NPIPA1, MRPL55, DCUN1D1, NDC1, GUK1, CERS5, ITGB4, NR2C1, TRAPPC14, BRPF1, PLPP5, TP63, EIF3K, ATG4A, NT5C, DGLUCY, HSF1, DDX27, MAP4K4, FBXO3, PPP1R16A, RDH13, NELFCD, CLPX, SLC26A6, TMEM126B, SRRM1, KIZ, WAC, MRPL52, NDUFV1, TTLL3, MLH1, IL1B, SLIT3, POMT1, NAPA, TINAGL1, CIC, TMEM147, ELMOD3, SNAP23, SARAF, MIA2, SH3RF2, NCAPG, PAXIP1, SEC31A, MAPKAP1, PHLDB1, DDX11, CETN3, INO80B, USP8, SMTN, CUL4A, EIF4G2, LMBR1, CGRRF1, ADGRF1, CYTH2, SYMPK, VDR, WDR4, MTO1, ABTB1, SSX2IP, CDC37, GART, FARSA, PLK4, USF1, LGMN, TRIM7, SH3BP1, TARBP2, DHPS, ANKHD1-EIF4EBP3, SCAMP3, PIEZO1, BCL2L11, MYL6B, MRPL24, RAB34, TBCD, STX4, ACO2, CCDC74A, SPAG5, STARD3, CDK16, HSD17B10, TCF3, NFE2L2, FBXL6, KIAA1191, NCKIPSD, LRCH3, RBM5, BLVRB, FGFR2, UBE3B, ZBTB35, E2F4, INPP4B, NDUFS5, VPS50, ELAC2, CHIC2, RAD51AP1, APAF1, HUWE1, LMF1, MTA3, DST, TRIO, RACK1, FNTB, TRIT1, PLD2, PLXNB1, SLC6A9, EIF3F, COPS5, CNOT8, BZW2, SLC25A37, ASAP3, KLC3, GSS, ZSWIM8, IMMT, TAF9B, ELMO2, STK16, HSD17B4, PPP2R2D, SFSWAP, KANSL2, AMDHD2, GRHPR, IRF5, RFNG, GTF3C1, NAA25, NPHP3, CLSTN1, PFKL, IPO4, MRPL38, IMP4, PFKM, STXBP2, PHYH, USP5, PHIP, CRK, AKAP8L, PPIF, EIF3L, PIGH, PTK2, TANGO2, BMI1, RECQL4, WRAP53, JTB, RRP1, TIMM50, CPSF7, CNTROB, COL16A1, IDH3A, ACTR6, DECR2, ZNF669, CHORDC1, SERHL2, ANKRD54, RPL28, MICALL1, CSNK1G2, NECAB3, CWC25, EPB41L2, MAT2B, DPY30, NUP205, PCMT1, NDUFS8, SH2D3A, RPUSD3, PLD5, SESTD1, NECAP2, ST3GAL4, TASP1, HDLBP, HSD17B7, SLC25A22, TYW5, OTUD5, GYG1, CANX, HDAC7, AKR1C2, SURF2, SLC50A1, FASTK, U2SURP, ZNF148, BAX, RPL10A, BUD23, FECH, PLK3, CLPTM1L, RRBP1, MCMBP, QTRT1, PRKD2, FERMT1, SLC75A1, DPH1, ENSA, HPS1, DHX29, EIF2B5, TCF7L2, NABP1, HNRNPAB, RNF167, PEX1, GMPR2, YDJC, ROCK2, MED23, RALGDS, EHMT2, CHMP1A, CACTIN, MXI1, PLD3, DLK2, MLF2, RPUSD4, ZNF598, DNAJC19, U2AF1, EXOSC2, DALRD3, TGFBI, SUCLG1, RMP64, TRPT1, C5orf22, ITFG1, TATDN1, CYB561, FIP1L1, ATP5F1B, TVP23B, SEC11C, SLIRP, MTMR2, TRNT1, UQCRH, NAA38, RPL6, YY1AP1, MAPK8IP3, NDUFAF6, PTPRU, SELENOH, SDHC, MDM2, NUDT12, DMAP1, EOLA1, TUBGCP6, PRRC2C, PIGG, HARS1, NTAN1, WDR35, PSMD4, EIF3M, P4HA2, PLEKHH3, PSMD1, PRC1, SNX25, ATG13, CLIP4, MTCH1, PHF12, RCC1, ARHGEF5, PARD3, RABGGTB, NAP1L1, SAMD9L, PITRM1, CAPG, CCNQ, VCPKMT, SLC2A4RG, GRN, CNPPD1, HAUS4, NAA50, CEP95, EIF3G, ERAL1, IFI44, VPS53, TMEM33, CHCHD7, ALDH18A1, ZNF232, RPL7L1, XIAP, RUVBL2, GAPVD1, NAT9, SFI1, SMC4, C6orf136, MED15, TPM3, DEPDC1, KIFC3, TCTN1, COX4I1, NFIB, BCR, CAST, FBXL19, PML, GGCX, SNRPD3, ZNF652, PDXDC1, TTLL4, SHKBP1, RNF145, PNKP, ELF3, SLC12A6, TMEM208, YBEY, TUBG1, COG4, TAF6, PPA2, EMP3, QRFPR, NUP98, PLRG1, CHTF18, NME7, PANK2, TTC31, ARFIP2, TM9SF1, ZNF207, SLC4A7, DCTN1, ARAP1, ATG9A, GPS2, PLEKHB2, RAB11FIP1, FAHD2A, THAP5, CNOT6, VDAC2, FBXO38, PREB, PCSK9, SMARCB1, FPGS, DENND4B, STAT3, EIF4B, NUP54, RAB3IP, FBXW5, TSLIG1, RANBP3, PTK7, IRF3, UBE4A, WBP1, VPS52, C9orf72, PRKAR1A, VIM, TRAPPC6B, AGPAT1, BAIAP2, WWC2, PES1, SERPINA1, CLN6, KLHDC8B, DNAJC11, RNF185, MTX1, INTS14, IBTK, ABHD3, GNL3, USP9X, SELENOW, HAX1, UBE2N, MICALL2, PPP1R7, SAFB2, RAI14, PPFIA1, YPEL5, SLC41A3, UBL5, NXF1, APTX, CDK7, MOB4, BMP1, PYROXD1, TFDP2, NETO2, POLR1B, PHC1, LZTR1, EPGN, PTPRZ1, ISY1, PIGT, SEC14L2, GSTCD, NMD3, ISOC1, PTGR2, HNRNPH3, UIMC1, IFI35, ATXN3, PNPT1, CMTR1, RPS12, ECT2, PDCD6, ZC3H18, SPHK1, CD82, CCDC74B, CNOT4, SPART, MCM4, YIF1A, TMEM134, LRSAM1, NARF, DNAJC17, E4F1, BCL3, MTF2, TNNT1, RAD51, GADD45B, PPP1R37, ZMAT2, MINK1, ANAPC5, LARS1, IFI27L1, ZFYVE27, DAG1, COPS3, RNF170, USP43, ANKRD42, RB1CC1, ATXN2, PUS7L, LTBP4, GOLGB1, ACOX1, ZFYVE19, SPIDR, TMEM218, NPC2, SSH3, CERS2, NMRAL1, PCNT, SNX11, GPR108, RCHY1, KLF7, MAU2, CEP41, CDT1, ROGDI, ANXA4, MYO10, EIF5, PTPRE, TMEM259, IL17RC, DBNDD2, NOAZFP, IMMP1L, DPP7, ZNF561, TADA2A, EFR3A, TFDP1, PRKAG1, ITGA5, HIPK1, FBXO21, LIG1, STRN4, IFT80, ACTG1, ITCH, GORASP1, TXNDC9, HMBS, PSMA6, RPAIN, SEC61G, ARHGAP22, DNMT1, ACAA1, INTS1, RPL3, BZW1, BCL2L1, UBR5, BAZ2A, AKR1B10, HDHD2, PBRM1, SSBP4, VAMP4, MDK, POLR2I, MAEA, TRA2A, MRPL21, OSBPL1A, GOSR1, UPP1, FAM219B, TRAF4, PRKCSH, DBF4, NCOR1, WDR91, CNOT2, SORBS3, ARL6IP4, FKBP10, SLC9A6, IRF9, THOC5, CHID1, XBP1, ERGIC2, KREMEN1, WDR18, HSP90AA1, DSN1, RFC2, RBIS, PPM1K, GNAS, WWC1, HPS5, RDH11, PIDD1, PACRGL, PACS2, RPL12, ASPSCR1, CEP83, PLSCR1, CARS1, TOM1, ADCK5, ZFAND2B, SMG7, TCIRG1, MINDY2, ETF1, ARF1, ATG16L2, TOP3B, PCID2, CTSL, USP36, ST6GALNAC6, ZNHIT1, APEH, KTN1, LIN37, DDX5, ZC3H14, DLG1, POMGNT1, PPP1R12A, ECSIT, PRPS2, BAG6, FLNB, PRDM4, STAT2, AKR1A1, PBXIP1, WDR26, PYCR2, PROM2, CFAP97, PUS7, THOC7, TTC3, HACL2, VANGL1, PIH1D1, SF3B1, TMEM245, CDK5RAP3, CENPK, RIOK3, ALOX15B, DVL2, COMMD6, MRPS11, BDH2, REX1BD, GBP3, STX5, DOCK5, PARK7, EIF4ENIF1, GPR107, SH3YL1, MRPS2, NAGK, EIF2D, UPRT, TSPAN17, HAUS1, NOLC1, SYT8, MCTS1, USP32, ATP5PO, PSMC6, PLOD3, DVL1, ABR, SCNN1A, PDPN, FBXL3, REPS1, ZC3HAV1, CDK10, POLD1, RPL41, ATP6AP1, YIF1B, GORASP2, XPO1, ZNF740, LCMT1, CTBP1, RWDD2B, MTRR, VEZT, TBCB, DENND4C, GCDH, PILRB, PTGES3, MITD1, CAMK2D, SMARCD2, TMEM161B, CDC42SE1, HIP1R, PNPLA2, TTC8, ZNF266, SGO1, ODF2, UBR3, CEP295, CCDC66, CS, CEP68, PAXX, PSMA4, SLC12A4, INPP5K, RAB7A, PAXBP1, ZBED11, MFF, CLPP, AFG2B, GPRC5C, CTSA, ABCD4, PUM2, FBXO44, COP1, NAPRT, INTS10, SIRT6, PIN1, ADGRG1, RNPEP, DUS4L, ADD1, RPL7A, CENPN, GALT, TMEM79, HMGA1, GALE, FAP, RPL21, GTF2B, ARRDC1, HNRNPM, DCAF4, CENPC, DGCR8, GABPB1, LGALS3BP, PRR5, KIF2A, GEMIN8, NAA16, ARIH2, TRAFD1, TXNDC17, POLD3, OGT, RPL26, NPRL2, IRF2BP2, TCF25, UACA, BACC1, ZNF410, EPN2, SLC39A13, RPUSD1, PTPN18, POPDC3, SRSF7, USP4, UBQLN1, PARP6, PARP10, CLK4, TAF15, OCIAD1, ABHD11, MBD4, EIF4G1, MIB2, RMND5B, MID2, PARP14, DDX46, ZC3H7A, COMMD2, DDX47, ING4, EEF1B2, FAM91A1, KAT6B, SRSF1, ADISSP, C1orf35, CCNL2, MPV17, HTR7, VARS1, GRK2, NOP56, RPS6KB2, NDUFB10, WHR1, ZNF276, PDLIM2, IZUMO4, RBCK1, MRPL11, MTA1, FAR1, HELZ, ERBB2, MPP1, TKT, SUPT7L, CKAP2L, BCO2, TOP6BL, POLL, ACSF2, BRWD3, SNF8, ZFPL1, ANKRD13B, CEP164, CAMK2G, CSF3, DMAC2, CDK18, P4HTM, SLC25A1, RNASEK, KRT7, ERBIN, BRD8, TCEAL4, PPP4R3A, EEF1AKMT2, CNKSR1, DDX41, STUB1, SPATA18, SLX9, DAP3, CIZ1, ARFGAP2, GNPDA1, KBTBD2, GUSB, NDUFV2, POLR2F, PECR, TP53BP1, RAD50, FLAD1, FAT1, EEF1D, EPN3, TALDO1, CLASRP, DLST, TRIM5, ZDHHC4, NDUFB8, DENND5A, TNFRSF10B, BRWD1, TLE1, RGP1, OS9, RNF13, MIA, ENTPD4, EIF6, SRRT, NSUN4, NDUFA10, SUV39H2, HAUS7, U2AF2, SEMA4B, BTAF1, EZH2, NT5DC2, WDR74, KHSRP, RNFT1, ANXA2, FIBP, SPINT1, BCL11A, ECI1, CD99L2, GPAA1, TMSB15B, LAMTOR4, KAT2A, KDM2A, METTL8, ATP5MG, NUBP2, TROAP, ALS2CL, C8orf76, CCDC91, USP21, RPS4X, LRRC28, SPATA20, PPP4C, RPL30, ASL, SLC2A6, TPM1, SMIM29, CALD1, LTBP2, EEF2K, FBL, POGLUT1, WDR47, RAD51C, ADNP2, RMND1, RPLP0, HNRNPH1, AFDN, OTULIN, RBM3, PEX10, LYN, DDX54, ARPC1B, MORC2, HMGN3, LONP1, TENT4B, GMPPA, DAGLB, DEDD, USP15, OPN3, LMBR1L, CIRBP, ERCC8, SDHB, CHCHD3, CELSR2, ROBO3, DDX19A, ADGRA3, ZMYM5, WASHC5, APEX1, CLEC16A, KCTD18, FADS3, RFX5, RBMS2, MLKL, BPHL, PTGS1, SAA2, BACE1, TDP1, NOP53, METTL26, MUS81, SETD6, NCBP3, SBDS, ZNF688, ACTL6A, ATP5MC1, PGAP2, ITGB1BP1, KCNN4, MAPKAPK5, ELP5, CDH1, RALB, NCDN, LRBA, OSGEP, FAAP100, RBM10, USP48, WNK1, MAPRE3, DHX57, ACSS2, SF1, VPS28, INTS8, B4GALT3, ALG9, NDUFA13, RAN, MRPL2, GOT2, DCTN2, TNFRSF25, BRMS1, STPG1, FLOT2, SND1, MORN2, USB1, EXOC3, TMX1, ALDH3B1, HECTD1, FANCA, PTGS2, CDK11A, VCF2, TMEM175, TMEM94, NCOR2, BCAR1, UMPS, INPP5D, MRTFB, RHOT2, SDR39U1, PARP1, SH3TC2, NTHL1, PUM1, BLTP2, WDR90, PHC2, MGA, HSPD1, FOCAD, TSN, HLA-A, TBC1D7, VTI1B, FHIP1B, MTERF4, TMEM161A, CHD3, NRP2, BSCL2, MTIF2, PLAU, EIF1AD, AQR, AKR1C1, RPL13, EXOSC9, CEP120, PSMC3IP, NAA10, ITGB1, MRE11, TMEM255B, PSMD11, LIN54, STARD4, CINP, PSEN1, USP7, RAB5IF, FAABTP, GANAB, IDH3B, TIA1, USP16, POP5, POLM, CENPH, DIMT1, ATXN2L, ZDHHC13, PARL, MTAP, PNPLA8, WBP2, LARP1, RNF25, GDAP1, AKT2, GCFC2, TTC5, RPP30, GRB7, RPL17, PMS1, KHDRBS1, AP5Z1, TAF1, PPIE, GSTZ1, SYVN1, FBLIM1, ATPSCKMT, RBBP5, TFG, BPTF, CENPT, MGME1, EXOSC1, RINT1, MKNK2, AAMP, NCEH1, TSPAN31, FXYD3, CD151, CREB3L4, SLC25A3, C19orf47, HM13, DRG2, WDR70, KLHL17, XPNPEP1, PSME3, BRD2, TP53I3, NDUFS1, KPNA6, CTNND1, NKAPD1, SART3, PTK2B, TEP1, PEDS1, RRM1, DEDD2, PHF5A, UFM1, CAPN2, HEXA, GPS1, ALMS1, CARD8, TCN2, ARL16, ITPA, ADH5, FRMD6, ELP6, SIGMAR1, ANKHD1, PCK2, IFRD2, ACTR10, UBE2Z, FXR2, FDXR, STARD10, FASTKD4, NAE1, DOCK7, THOC1, ANKRD65, TMEM106C, METTL23, DPH2, CLDND1, RPL9, CDCA2, PNISR, MYL5, FLOT1, DCUN1D4, CCNT2, CTDSP2, RPS16, RPSA, NHEJ1, UPF1, MADD, FSD1, UBAP2L, MSTO1, CWC15, FKBP1B, GSKIP, CYB5A, CD46, ZFYVE26, SAT2, GOLGA3, SLC38A9, ADPRM, NEMP1, ADARB1, CCNL1, KLC1, DDX56, LSS, ZNF692, CNN2, CASP8, TNS2, FAM149B1, ACADVL, CABYR, CCS, SOD2, RNF123, SMYD2, MEN1, COMTD1, MED14, SRSF2, MARF1, MGST1, AFAP1L2, PPOX, TMEM9, GAPDH, CHMP4A, SH2B1, FLII, THOC2, MMS19

Column: elife-37184-fig3-data1.xlsx-QKI_RI-Unnamed_1
Caption: spliced events compared to control cells that expressed hcRED (Figure 3—figure supplement 1A and **Figure 3—source datas 1**)  QKI rMATS splicing output
Genes (1818): KCNN4, C1D, EML3, DGKZ, RBMX, GSS, ANKRD54, MRPL49, CDC37, ARRDC1, SPINT2, ELMOD3, BRMS1, OSGEP, RAB4B, FAM219B, AP5Z1, RLIG1, ATP13A1, REPS1, CREBZF, ARHGDIA, RSRP1, METTL2B, SPSB3, IFT80, CAPRIN2, CENATAC, HARS1, HYOU1, WDR24, TMEM80, GGNBP2, GNL3, POLE3, NFKBIZ, PLK3, HK1, RAD23A, SLC39A10, ARFGAP1, FDXR, SLC27A1, SLC35H1, COQ6, DEPDC1, TLCD3A, TIAL1, LRRC57, CNPPD1, CCDC74A, UBC, PPP1R35, HMG20B, METTL23, DAZAP2, GCDH, CDK16, ZNF300, PABPC4, ATP6V0B, DDX55, CDK2, TAF15, ANKRD13B, RPS27L, BRAT1, MBP, SNX16, PIN1, STX18, MCM7, ZZZ3, CNNM3, STOML2, TSPAN31, SNX15, NOL12, RPS15A, LEMD3, PPOX, BRD2, LCN2, WDTC1, UCK1, COQ8A, SHROOM4, PHKG2, MAL2, FTSJ3, TMEM161A, ZC3H14, ELMO2, PTGS2, SRRM1, TINAGL1, PCCB, ADAMTS1, ELF3, RNF167, CLUH, CCDC88A, CRB3, DBNL, PRMT2, SLC4A2, MRPL2, BRF1, ABHD17A, CPNE3, ZBTB21, OAZ1, KRT18, PTPN18, PSMB4, UBQLN1, ECSIT, MRPS22, TMED9, AACS, HEXD, ARHGEF39, VPS28, ARHGAP23, NSD1, DUS1L, MAP3K6, CCS, E4F1, PRPF40B, SLC25A3, ZDHHC5, H2AZ1, IQCK, IFRD2, ITGA3, ALDH3B1, POMGNT1, EIF5, SSH3, NOL8, LSS, TEPSIN, KDM3A, MKRN1, CAPN1, PLK2, HAUS7, PKP3, ANXA4, NCKIPSD, ABCF3, TRABD, XPNPEP1, CAD, NCKAP5L, MMS22L, GLG1, NIP7, HLA-C, MAT2B, ADA, DPAGT1, COPS5, MUS81, ARHGEF1, CTU2, ERI1, RNASEK, LYPD3, TCF25, ILK, PIGV, RUSF1, ADAM10, S100A13, SSX2IP, CTDNEP1, ALAD, ITGB1BP1, CHORDC1, MCOLN1, COG2, PPIE, TFAP4, TRAPPC2L, COPS6, SIDT2, GGA3, TFAP2A, CC2D1B, DGKA, NR2C2, RPRD1A, SUPT6H, MRPL55, CELSR2, VMA12, HMGN2, DDIT3, AXIN1, PCYT1B, PLEKHN1, MOCS2, DCAF15, RSRC2, ANO7, EEF1A1, QKI, ARSA, NDUFV1, NPIPA1, PWP2, F11R, UPF1, CDC42SE1, PPP5C, SNX21, NEK9, RWDD2B, RAPGEF3, DAP3, KTN1, NSUN5, DDX39B, COMMD4, BRD3OS, OTUB1, ARAP1, COMTD1, CAPN2, RUVBL2, NSG1, USP34, NUP54, POLR1C, SMTN, BTN3A3, RUSC1, LDAF1, RRAS, UGP2, OXA1L, PLEKHJ1, PKD2, SLC4A11, FAM135A, WDR70, BECN1, WBP1, ADM, ANKHD1-EIF4EBP3, TMEM184A, CLEC16A, EXOSC8, USE1, PML, FARSA, OGFOD2, STX16, ZFPL1, GET4, FADS3, EIF4A1, DHX38, ATG13, KRT8, TRPT1, SUGP2, IKBKB, DALRD3, BTN3A2, APBA3, REV1, SYTL1, DRAP1, COX4I1, DDX41, IZUMO4, RHBDF2, RBM19, ZSWIM7, TMEM91, G6PC3, FAABTP, TTC3, ANKRD52, ACD, DCAF13, COMMD7, ACAD8, MITD1, C1orf159, CDCA7, KAZN, IDI1, NDUFAF7, SRRM2, SREK1, MKNK2, MAN2B1, RFNG, SSRP1, THOP1, KIF18B, HAUS5, TRAF4, STARD5, RNPEPL1, LEMD2, EME1, SLC22A23, PSMA4, CHCHD7, ELP5, TUBB6, C6orf136, C14orf93, NOP16, MAGED2, CLMN, MMS19, FNDC4, PRR11, RPS21, RPL10A, NECAP1, RETREG2, NUP88, GOLGA2, PLCB2, SRA1, CDC45, TRAPPC13, LTA4H, CPT1B, RPS26, CTPS1, NMT2, DRG2, TSTD1, CCDC74B, NAGPA, SLC2A3, BCLAF1, CCNK, CLK2, GALE, STK11, QRICH1, NPHP3, CPNE2, CLCN3, HECTD3, NUCLEOLIN, UBA52, LY6K, MAEA, ZNF789, LRRC41, GRSF1, GPC1, RPS7, KLK5, GBP3, SMARCC2, MED15, CCDC120, NAA40, PDCD6, IQGAP3, NDUFA10, MLXIP, RNF40, IFI44, SSB, RNF123, IMPDH2, TREX1, TMEM138, MAF1, ZFAND1, MXD3, PRR5, TUBGCP4, KIZ, ADGRF1, PAF1, STRN4, RPL23, GSDMD, CETN2, TECR, ARAP3, PLXNB3, CCDC88B, YBX3, CAPG, MED25, TMEM222, PSMD12, LRCH4, LPCAT3, MPDU1, AKT1, DENND5A, AMDHD2, METTL17, RABGGTA, SIRT6, CFAP298, RPAP1, BTF3, C1orf35, PER1, ATR, BCL2L11, FYCO1, ATG4D, NCOR2, METTL3, METTL25B, PLD2, PCYT2, POLR2G, COL7A1, MICALL2, VPS16, GPS1, DVL2, ACCS, MICAL1, SLC25A35, KAT6B, ZBTB17, CSF3, ZNF598, FAF2, KDM3B, TSPAN4, ILF3, FBXL6, BAP1, ARHGAP21, NGDN, RAVER1, TNS2, TTC5, SH2D3A, ZSCAN2, PIGO, MFSD2A, TIMELESS, PPP1CA, SLAIN2, TNFRSF25, TOX4, NUP160, CBS, ZMIZ2, CLCN7, FDX2, RPL37A, RPL13A, TRMT1, NUDT22, IRF7, NABP2, PSMB9, C1QTNF6, CCNDBP1, WDR81, ORMDL1, EFTUD2, UBE2Q1, MRPL4, CNTROB, SNRPE, CLPP, RBM6, ACTR1B, ARMC5, CASP4, PPIA, EXOSC9, EFCAB7, SKIC2, PIH1D1, SEC23A, HLA-A, ZNF446, EMG1, SMARCE1, MIB2, OSGEPL1, HCFC1R1, AKAP8L, NUCB1, SCARB1, NELFCD, MGAT1, SARAF, CCAR2, AP1G2, SLC25A39, ITGB6, RPS6KC1, MTO1, RPS27, DNAJB12, POGLUT2, TRIP10, TPM2, MZF1, CCT8, MAP7D1, WWP2, GRK2, MAPK8IP3, REXO2, POMT1, PRIM1, ZNF317, EIF6, MAP2K2, CIRBP, UNC119, THEMIS2, PFDN5, GSAP, GTF2H2C, SHMT2, MAGOHB, CRTC2, PPP4C, WRAP53, TXNDC12, ANKS3, SCHIP1, PLEKHG3, ASCC2, ILKAP, MAP3K12, TEP1, MAT2A, ARHGEF18, PISD, FARP2, USP21, PARP9, TMEM234, INTS15, MTX1, TPM3, XRCC1, PTGR2, KRT6A, NPC1, NDUFS2, TONSL, PPM1J, HDAC10, FNBP1L, DPP3, MFN1, RRM2, LPCAT4, BCO2, ANAPC4, UBA5, POLK, PQBP1, KRT5, PAK6, CENPV, ELOVL1, HNRNPH1, CKAP2L, TXNIP, PCNX2, SLC20A1, PCBP4, TMEM107, UNC45A, ZNF593, TOP3B, APEX1, CRIP2, ZNF12, HSPE1, POLL, DDX5, DGCR8, CFAP119, SLC3A2, H3-3B, RIPOR1, CPNE1, ANAPC5, POLR2I, PSMC1, MCM10, C8orf58, RPS28, MBD6, SLC33A2, NOP2, RAD54L2, SLC38A9, HPS4, GTF3C2, SLC44A2, MYO9B, AKR1B1, GMIP, FZR1, F12, UBXN11, PDHB, SETDB1, COP1, TPR, USP39, HIRIP3, PORCN, MBNL2, UNC50, SART1, MAP3K7, TANC1, RABL6, EFHC1, RAB24, TPM1, TSEN2, PIAS3, MFSD12, PAXX, AAAS, PHF12, INO80E, RPL30, UBE2T, STX4, ZFC3H1, NOC3L, NFKBIA, SLC44A1, DYNLL1, SF3A2, SF1, AP1M2, NCK1, RPL31, SORBS3, MAD2L2, TPCN1, GTF2F1, ELOB, CPLANE1, CHTOP, ULK3, ACTB, CLK4, SCLY, MATR3, FAM50A, SNRPA1, KIAA1217, GBP1, SLC37A2, JUP, PCYT1A, GTPBP2, ADCY6, TNRC6A, BRPF1, PRPF39, NKIRAS2, DMAC2, ATP6V1B2, CCDC125, PNP, POT1, MIF4GD, BCS1L, DPH7, APBB1, TRIM41, THBS1, OCIAD2, CXorf38, TRAPPC11, ECI2, ISCU, ALKBH2, LTBR, PITPNM1, EMD, ITPRID2, ARHGAP27, RREB1, RPS20, MSL1, TUBGCP6, PSMB10, DNAJB2, POMT2, PSRC1, NIT1, NME3, SF3B1, LLGL2, NR1H3, DLG3, NOL3, FCSK, SIRT2, COASY, TNFRSF14, RBM5, COQ8B, GGH, BMAL1, PLD3, WDR83, MAP3K1, RALGDS, SYVN1, FCHSD1, RPS6KB2, PCK2, PCDH1, RELT, MED17, PPP1R12C, DLG1, NUP35, EPS8L2, EEF1D, ZSCAN25, TCIRG1, E2F4, FLNB, GPAT4, MCRS1, GCA, CYB5A, P4HA2, ASPSCR1, AP3D1, ARPC3, NDUFB10, WDR46, SLC37A4, PIP4P1, STAT5B, TNS3, SLC38A7, ZMYM5, VPS37A, PRMT5, USF2, TTC23, DCAF7, ALS2CL, MTF2, SAMD8, ZCCHC8, CYTH2, SRSF5, TACO1, TM4SF1, NUDT8, SLC25A11, NPEPL1, PHAF1, IMP4, PTPN6, RBM41, EPCAM, TTC8, HIP1R, CARD19, IRAK1, ARF5, POP5, SLC22A5, TAPBPL, CSK, ANKRD28, NOP53, OXSM, CD151, ARL6IP4, KDM5C, ATXN2L, MLX, ENO2, HMBS, FBXO8, TBC1D20, DCLRE1B, NACA, RBM3, RELA, ETHE1, TDRP, DPH1, EHMT2, USP15, ADARB1, NOL11, CDK5RAP3, CDC40, ATG16L1, XBP1, EIF2A, RIOK3, CLK3, SETD5, AKR1C1, KLF4, MED16, SELENOS, CIZ1, TATDN1, INTS11, YJU2B, PSMD2, EIF4A2, ESYT1, TTC14, ERCC3, TMEM259, POLM, KLC2, RHBDF1, SLC12A4, CCDC14, SH3TC2, EPN2, SLC35A5, DOCK6, ARID5A, WDR12, CDK20, IFT43, FRMD5, UQCRC1, CD55, PI4KA, EIF4G2, LMNA, KIF22, HDGF, TMEM161B, NID2, WDR19, RPS27A, SERAC1, MAU2, GPAA1, RPS16, HEMK1, DUS3L, AKT2, SMOX, CARS1, SBF1, SH3BP2, CLN3, CDIPT, EDC4, EPS8L1, PSMC5, VPS52, PRRC2A, ZNF438, FLII, SHISA5, SLC25A1, MAP4K2, DCAF11, GFUS, TBC1D25, CD82, DMKN, NAT9, NUMA1, RNH1, HTT, SLC6A9, HDAC1, SEC14L2, MAGED1, NXF1, PSEN2, KDM2B, YIPF3, CHCHD5, HACL2, EIF2B5, CDK10, HMGN1, WRAP73, RHOT2, RASSF7, TKFC, TUBA4A, PNPLA2, ABCB8, RANBP1, EIF3D, ACTG1, NUP62, ABTB1, PILRB, MORF4L1, FN1, RNF214, GAPDH, PPP1R8, CDC16, METTL22, SMYD2, COX7C, SHKBP1, RANGRF, GNB2, ATAD3B, RABGGTB, NSMCE1, TRIM16, TMEM33, CUEDC1, SPAG5, COG4, RUFY1, PSMC3IP, STK16, TMEM94, EXOC3, DZIP3, FUS, SAT2, TRPM4, HSF1, NIT2, NAA10, DNAJC4, HSP90B1, SLC39A9, ATP5F1D, RBBP7, RMC1, PELP1, LAMB2, DNAJA3, MAPKBP1, ANKRD11, TMEM208, ING4, DHRS1, PTPRM, VIM, WDR74, NECAP2, RPS18, EIF4G1, MAPK3, BAX, RBM8A, RPL9, CSNK1D, TGFB1I1, ABCD4, NELFE, EEIG1, TBK1, CDC23, CNOT3, PGAP2, POU5F1, PEX1, UBXN6, IPO4, TPT1, RGS12, TRNAU1AP, RHOC, ARL2, SGK1, SEC24C, RPL7A, PLXNB2, PGAP3, LGALS1, MTA2, CCNL2, CXXC1, RPS6KB1, ARHGAP35, PLEKHG5, CD46, RPL18A, ABHD16A, SHPRH, GTF2H4, SPHK1, OST4, GTF3C1, TTC19, RMP64, DGCR2, DGAT1, FAM133B, BBS2, CKB, NUDT16, PRC1, CDK11A, NUBP2, TCAIM, GBA2, NAPRT, PSMD8, USP5, TRIM28, LZTFL1, ZBTB35, SUPT7L, ARL16, FAHD2A, NCAPG2, BICDL2, TBC1D10A, FMO4, SH3TC1, CYB5R1, TSPAN17, IDH3G, THAP7, REX1BD, STARD10, TROAP, GUK1, B9D1, SPRYD3, HEXA, GRB7, PRKAG1, DYNC1I2, RBM25, IFI30, EIF3G, TRIM22, MPPE1, HDAC7, ACAA1, ENDOV, NT5C, RC3H2, ZNF692, PKN1, PLPP5, TSPAN1, CCDC28B, DCTN3, DCTN1, PDZD11, FBXO9, CSRP1, MANBA, IFT22, WAC, MCAM, RTF2, ATP13A2, PDLIM4, ZNF232, KMT2C, ST3GAL1, TAF6, VPS26C, STING1, SUN1, DNAJC2, GRINA, CHD9, SIRT7, MCM3AP, BICD2, CD164, PHF6, THOC6, DDX39A, DDX24, TRAPPC4, ZFYVE19, SERPINE1, CAPN10, ADCK5, SLC2A6, TAMM41, DBN1, CCDC90B, NARS1, CRELD1, INTS3, TNFRSF10B, QTRT1, BIRC2, MRPS7, LLGL1, TTC31, ZFYVE26, VPS51, ACAD9, AQR, CARM1, C9orf72, ELAC2, PABPC1, SLC35B1, RNF207, HNRNPC, MYL6, RMND5B, ARFGEF1, METTL4, KRT15, TNK1, ZSWIM8, SPATA20, KANK1, MIIP, TMEM132A, GALT, CFB, NOL6, CD276, GGA2, CANT1, DDX47, COPG1, AKR1C2, SPTAN1, WDR90, BLTP2, SETMAR, PFKL, ZKSCAN1, TGFBI, LIG3, UHMK1, PRP4K, DYNC1LI1, PHB2, TSSC4, EWSR1, BPHL, MED12, PHF1, DHX8, POLR3C, SNRNP25, CTC1, DDX27, TIMM21, DDX56, IRF9, CHKB, TRIM27, TMEM218, APEH, BCKDHA, GPX4, STRIP1, SMARCD3, ITGB4, IFT27, BUD23, ELF4, SENP3, RNF185, SELENOM, ATG4B, DHX9, THOC5, ATF3, BRD1, MRPL52, NUDT5, TAB3, SCRIB, FXYD5, CTSF, GTPBP3, HAGHL, GNPTG, PTTG1, KLHL21, IFT140, DHPS, PICK1, LZTR1, U2AF1L4, RPP30, CEP164, ARHGEF16, YIF1B, AUP1, ZMYM2, DEF8, SCYL1, SAFB, MAN2C1, HNRNPA1, RNF126, USP11, PRKDC, VARS1, STMN1, TSLIG2, ACP2, GMPPB, BHLHE40, PRRG2, GDI2, SGSM3, PLSCR1, ZNF276, PSMD13, FKBP2, ZC3H18, NPEPPS, UBXN4, PTPN21, THOC1, TMEM150A, PTCD3, INVS, AAMP, RNF181, EI24, FSAF1, EZH2, POR, PLOD3, DPP7, GPATCH2L, EIF5A, GPS2, ITGA5, DDX46, TINF2, TMEM175, NR2C2AP, HDLBP, SSBP4, RAB34, SLC25A37, KAT8, CCHCR1, PIDD1, XPOT, DSN1, WDR55, CORO1A, ASXL1, XPO1, EPHA1, RPS15, POLRMT, CASP2, CCNB2, PARP1, ZYX, CCDC24, DNAJC11, KLF8, RPL10, CEP350, UCKL1, KRT17, GAK, DYNC1H1, MAMDC4, STAT6, SLC41A3, ZFAND2B, SLC29A1, MRPL23, PCDHA13, TMC6, PTPRF, NAPEPLD, P3H1, ASL, GSTK1, ATG9A, PCIF1, PPP2R2A, BAZ2A, NT5DC2, CENPT, MT1E, HSPA8, CREBRF, CARS2, ACADVL, JTB, YIF1A, RPS11, SLC26A6, NPHP4, STIL, SEC14L1, TIMCC, JMJD8, SFI1, PCSK7, DDR1, PITRM1, ALDH16A1, KRTCAP2, CHD4, CLPTM1L, IGSF9, LARP1B, MED8, DFFB, PTGES2, SPEG, KRI1, WDR45, MTUS1, ARF1, ATXN7L2, ATG16L2, RPL28, LDAH, EPB41L2, MOGS, RPL13, PTK7, SLC2A4RG, HTRA2, PSME2, TCEA2, CALM3, SHFL, MOK, KATNB1, JMJD7-PLA2G4B, DXO, LRP1, HGS, B2M, CREB3L4, NFE2L1, CUTA, TMEM129, CDCA5, RPLP0, FTH1, RECQL4, SFT2D1, ZNF3, FHIP2B, RANBP3, TUBA1B, RPL6, GRN, UQCRQ, PYCR1, PRPF31, GIGYF1, PTMA, USP36, INTS6, SYNM, FBXO7, NOSIP, MTA1, USP42, FBL, FASTKD4, SYMPK, IBTK, TIMM17B, NAA25, GLYCTK, NCAPH2, CYP51A1, B4GALT3, EFNA1, MOSPD3, PLEKHA1, HMGA1, MCM9, WHR1, HDGFL2, EXOSC2, GBA1, TASOR2, AMZ2, PLPBP, STUB1, ANKRD13D, MYL6B, NARF, TMEM147, DDX11, P4HTM, PXDN, VPS13D, RPL3, ALDH4A1, MRNIP, GORASP1, SIGMAR1, SLC7A6, ECHDC2, NCLN, ZDHHC13, GNAS, GIT1, RELB, VDAC2, PPP2R1B, PIEZO1, TAF1C, ARHGEF4, RPL4, PSMB8, NONO, TMEM79, FIBP, PHIP, NECAB3, TRMT112, WDR6, UBE2D3, SULF2, ILF2, PNPLA6, HYI, DDX17, NLK, SMPD4, ECH1, SYT8, RPS2, PLAGL1, MTMR1, ACAD11, SKIC3, RPL8, FASTK, DPM2, ARMCX6, FASTKD3, HRAS, PDGFC, PIGH, ATOSB, C1R, PRODH, SLC50A1, GPATCH4, TMEM120A, ATF4, SLC5A6, TAF1D, ALKBH6, PSMC4, TUBA1A, TTLL3, OTUD5, SLC25A44, ACTR3, MYO18A, MED13L, MLST8, MPV17, CDK4, STX10, PINK1, TAP1, RPP21, PREB, SPATA7, DDX23, PIGQ, BDH2, ANKZF1, PRKCSH, CDCA3, ZNF76, MSRB1, FBRSL1, RPL17, L3MBTL2, BCL3, DNMT1, POFUT2, TP53, ALDH3A2, SBNO2, MVD, NEURL4, SUN2, MINK1, PLCD4, ESPL1, VPS13B, RPL18, CDK18, IFT122, CSF1, RAB3IP, RACK1, GMPPA, NSMF, PDXDC1, MLKL, STEAP2, NR3C1, ZWINT, KLHDC2, RGP1, NCAPD2, CLU, EIF1, CNBP, PSME1, TRA2A, CHMP2A, DPP9, MLF2, ZNF655, RNF213, HEMK2, CSNK1G2, NBEAL2, RAD52, RPL14, IL1B, GTPBP4, MOB2, DBF4B, TMUB2, PA2G4, RRP8, APBB3, TSLIG3C, NPAS2, CNKSR1, MBD1, THADA, RPSA, PNKP, MRPL28, MUTYH, MFF, LDLRAP1, ABHD4, ZBED11, HDAC3, TRIM33, PFKM, TMEM41B, VCP, OS9, GATD1, PTBP1, ABL2, ESRP2, COMMD3, RIOK1, PSMA1, UNC13D, FTSJ1, TMEM141, CPSF1, TBCA, CREB3, EML2, PMM1, HNRNPD, MAP1LC3A, YDJC, DDX51, GLYR1, MECR, ANXA5, ASTE1, KLHDC4, TJAP1, USP20, STARD3, HLA-B, IRF3, PPIL2, RAN, LSR, DUSP28, TRPS1, TAF9B, USB1, CASP1, RPL12, CPSF7, ALOX15B, RPS4X, TRIP6, TRIM45, PHF19, HLA-F, DERL2, ABCC10, WDR73, CHID1, OGT, DECR2, ERBIN, ABHD11, HSPA9, UBR1, RBCK1, TBL3, DNAH10, FZD6, FLAD1, STAT2, TRAPPC6B, GATD3, SEMA3B, IL17RC, MED23, GPD2, IL32, PNPT1, RPS3A, SKIL, RPS3, NSMAF, CERS2, MED22, NKTR, STXBP2, RPAIN, FBXW5, SOCS2, HMGXB3, GMPR2, FXR1, SSR4, CTSA, RRP12, RNF220, ABCC3, LAMP1, R3HCC1, MRPS18A, EEF2KMT, SLC25A14, NMRAL1, NAGK, RBM45, NADSYN1, PPFIBP2, PHPT1, FANCI, U2AF1, RGL2, HNRNPM, SAMD9L, LONP1, UBL5, PRR14, CALCOCO1, TMX2, PSMD4, ARL8A, MYD88, SLC10A3, USP14, PDCD2L, MRRF, SLC75A1, HELLS, EGLN2, CFAP410, DCXR, WDR11, INTS8, NR2C1, CSTPP1, SNAP23, UNC93B1, RPS9, SETD4, PPME1, TM7SF2, SLC52A2, IFI16, SCAMP2, ZGPAT, HNRNPH3, DCTN2, EOGT, DRC4, NF1, MEN1, HSD17B4, NUP85, AHCY, NISCH, MYBBP1A, NDUFS7, OCEL1, PCBP2, AMIGO2, FXYD3, PKD1, HCFC1, MICU2, IDH3B, LYPLA2, TPRN, MRPL20, SEMA4B, CEP170, SIMC1, C21orf58, MGAT4B, CEP95, HOOK2, LFNG, ANO9, LMF2, ABCB6, GSTZ1, BCKDK, POLD1, UBXN1, DDX19A, EPN3, ROBO3, SNX17, SRSF1, TKT, MTCH1, PBXIP1, MTG1, ACBD4, EIF3M, BMI1, TCF3, CWC15, KLF6, DENND4B, INTS6L, PAN2, TCOF1, SRP14, PLCD1, UROD, EIF3B, SLC16A3, RPL38, MAP2K7, TRMU, PACS2, CLK1, GLT8D1, PIGS, USP16, COPS3, CFAP20, ACTR10, CDCA2, NDUFS3, FAAH, UFD1, DEDD, DHX37, NPRL2, MACF1, HAX1, RBM39, FLOT1, ROMO1, ORC2, XAB2, TGOLN2, PNISR, SOD2, DVL3, PPP1R16A, CIAO1, LUC7L, KRIT1, SRSF7, HDAC6, MOV10, PLXNB1, TRPM7, LIN37, AP2A1, POLR3GL, MARF1, EED, C1orf174, RPLP1
